Paper: PMC8637562
Gene lists read by software from the paper's tables and supplementary files (Rummagene). Names were converted to human gene symbols, whatever the organism studied; row order is not kept.

Column: MOL2-15-3578-s003.xlsx-Sheet1-Supplementary_Table_3_Down-regulated_genes_in_ascites-derived_spheroids_compared_with_tumor_tissue
Caption: three tumor groups were further evaluated and are displayed in the Tables S2 and **S3**  Table S3. Down‐regulated genes in ascites‐derived spheroids compared to tumor tissue  Click here for additional data file
Genes (1282): A1BG A2M AADAT AARSD1 ABCA10 ABCA6 ABCA9 ABCC9 ABCD2 ABCG2 ABLIM3 ABRA ACAN ACAP1 ACKR1 ACKR4 ACMSD ACSBG1 ACSBG2 ACSL6 ACSM1 ACSM5 ACTA2 ACTG2 ACVRL1 ADAD2 ADAM12 ADAM19 ADAM23 ADAMTS10 ADAMTS12 ADAMTS17 ADAMTS2 ADAMTS4 ADAMTS6 ADAMTSL1 ADAMTSL2 ADCY4 ADGRA2 ADGRF5 ADGRL4 ADH1A ADH1B ADRA2A ADRB3 AEBP1 AFAP1L1 AFF3 AGAP2 AGAP9 AGRP AGTR1 AIM2 AKAP7 AKAP9 ALDH1L2 ALPK2 AMHR2 AMPD1 AMPH ANGPT2 ANGPT4 ANGPTL3 ANKAR ANKHD1-EIF4EBP3 ANKRD12 ANKRD26 ANKRD34A ANKRD35 ANKRD36 ANKRD36C ANKRD44 ANO4 ANTXR1 ANTXR2 AOC3 APBB2 APCDD1 APCDD1L APELA APLNR APOBEC2 APOD APOL6 ARHGAP15 ARHGAP18 ARHGAP28 ARHGAP31 ARHGAP6 ARHGEF10 ARHGEF15 ARHGEF6 ARL13A ARL15 ARL9 ARSL ART4 ARX ASIP ASPA ASPN ATP1B2 ATP2A3 ATP2B3 ATP6V0D2 ATP8B4 ATRX AVPR1A AXL B3GAT2 B3GNT9 BAG2 BARX1 BATF3 BBS1 BCAN BCL11B BCL2 BCL6B BEGAIN BGLAP BGN BHLHE22 BICC1 BLK BMP6 BMP8A BMX BOC BOLL BORCS7 BRD10 BRS3 BTBD18 C11orf16 C11orf96 C16orf89 C1QL4 C1QTNF1 C1QTNF3 C1QTNF4 C1QTNF6 C1QTNF7 C22orf15 C2CD4B C2orf66 C3orf70 C3orf80 C5orf46 C5orf58 C6 C6orf141 C6orf163 C7 CA3 CA5B CABP1 CACNA1C CACNA1G CACNA2D1 CACNB2 CACNB4 CADPS2 CAGE1 CALCRL CALD1 CALHM5 CAPN11 CAPN3 CARD8 CASD1 CATSPER2 CBLN4 CC2D2B CCDC102B CCDC116 CCDC160 CCDC18 CCDC180 CCDC194 CCDC196 CCDC200 CCDC39 CCDC7 CCL11 CCL14 CCL19 CCL2 CCL21 CCL8 CCM2L CCN4 CCND2 CCPG1 CCR2 CCR7 CD209 CD27 CD274 CD302 CD34 CD36 CD37 CD38 CD3G CD79A CD79B CD93 CDH11 CDH13 CDH5 CDHR1 CDHR5 CDK15 CDKL1 CDRT4 CDSN CDX1 CEP295NL CERKL CES1 CETP CHGB CHN1 CHRD CHRDL2 CHRFAM7A CHRM5 CHRNA6 CHSY3 CILP CILP2 CIROZ CKLF CLDN11 CLDN14 CLDN18 CLDN20 CLDN5 CLEC14A CLEC17A CLEC1A CLEC1B CLEC2B CLEC2D CLEC2L CLEC3B CLEC7A CLMP CLNK CLPS CMTM2 CNRIP1 CNTN1 CNTNAP2 COL10A1 COL11A1 COL13A1 COL14A1 COL15A1 COL16A1 COL1A1 COL1A2 COL21A1 COL24A1 COL3A1 COL4A1 COL5A1 COL5A2 COL5A3 COL6A1 COL6A2 COL6A3 COL6A6 COL8A1 COL8A2 COLEC11 COLEC12 COLQ COMP CORIN CORT COX4I2 COX7A1 COXFA4L2 CPA3 CPED1 CPHXL2 CPNE5 CPNE8 CPO CPZ CREB3L1 CRIPTO CRISPLD2 CRMP1 CRYGN CTSK CXCL14 CXCR4 CYGB CYP46A1 CYSLTR2 DACT1 DACT3 DCHS1 DCLK3 DCN DDR2 DDX60L DET1 DGKI DHH DIO2 DIPK1A DIPK2B DISC1 DKK2 DLC1 DLK1 DLK2 DLL4 DLX5 DMP1 DNAH11 DNAJB7 DOCK10 DOK3 DOK6 DPF3 DPT DPY19L2 DPYSL4 DRP2 DSE DUXB DYNLT2 DYNLT5 EBF1 EBF2 EBF3 ECM1 ECM2 ECSCR EDDM13 EDIL3 EDNRA EDNRB EEF1E1 EFCAB10 EFCAB13 EFCC1 EGFLAM ELAVL4 ELMO1 ELN EMCN EMILIN1 EN1 ENG ENOX1 ENPEP ENPP1 ENPP6 ENTPD1 ENTPD3 EOGT EOMES EPB41L2 EPCIP EPHA3 EPHA5 EPO EPYC ERG ERICH3 ERICH6B ERMN ERVW-1 ESAM ESM1 ESR2 ETV1 EVI2A EVI2B EXOC3L1 EXOC3L2 EXPH5 F13A1 F2RL2 FABP4 FAIM2 FAM110D FAM124B FAM133A FAM13C FAM162B FAM180A FAM186A FAM241A FAM78A FAM86B2 FAM8A1 FAP FAT4 FBN1 FCGR2A FCN3 FCRL2 FCRL5 FCRLA FEZ1 FGF10 FGF2 FHL3 FHL5 FIBCD1 FIBIN FILIP1L FKBP14 FKBP7 FLI1 FLT1 FLT3LG FLT4 FMO1 FMO3 FN1 FNDC1 FNDC5 FOXC2 FOXF1 FOXF2 FOXL1 FOXL2 FOXL2NB FOXP1 FOXP3 FPGT-TNNI3K FRMD4A FRMD6 FRRS1L FYB1 FZD4 GABRD GAD1 GAL3ST4 GALNT16 GALNT5 GAPT GARIN1A GASK1B GATA4 GATM GBP4 GBP6 GBP7 GDF3 GDNF GET1 GGT5 GHRL GIMAP1 GIMAP4 GIMAP5 GIMAP6 GIMAP7 GIMAP8 GIPC3 GJA1 GLI1 GLI3 GLIPR1 GLIS3 GLMN GLRA2 GLRX GLT8D2 GNA14 GNB4 GNG11 GNG2 GNRHR GOLGA8M GOLGA8N GPR155 GPR171 GPR174 GPR18 GPR34 GPR4 GPR65 GPR68 GPR82 GPR85 GPR88 GPRASP1 GPRASP2 GPRIN3 GRAP GREB1L GREM1 GREM2 GRIK1 GRIP2 GRK5 GRM8 GSTM5 GUCY1A1 GXYLT2 GYPC HAAO HAPLN1 HAS2 HBA2 HBB HDAC8 HDC HECTD2 HECW2 HELLS HEPH HEYL HGF HHIP HIC1 HIGD1B HLF HLX HMCN1 HNMT HOPX HOXA11 HOXC8 HOXD10 HPGD HPGDS HRC HS3ST3B1 HSD11B1 HSPA12B HTRA1 HTRA3 HVCN1 HYCC1 ID3 IFFO1 IFI16 IFI44 IFI44L IGDCC4 IGFBP5 IGFBP7 IGFL2 IGIP IGLL5 IGSF21 IGSF6 IHO1 IKZF3 IL12RB2 IL16 IL17B IL17REL IL21R IL22RA2 IL33 IL3RA INHBA INKA1 INKA2 INPP5D INSR INSRR INSYN2A IPCEF1 IRAG1 IRAK3 IRF4 IRX2 ISL2 ISLR ISM1 ITGA1 ITGA10 ITGA11 ITGA4 ITGA8 ITIH3 ITIH4 ITM2A ITPR1 JAK2 JAKMIP1 JAM2 JAM3 JCAD JCHAIN JPH4 KANTR KCNA5 KCNC3 KCNE4 KCNIP2 KCNJ2 KCNJ8 KCNMB1 KCNRG KIAA1210 KIAA1586 KIAA1755 KIF19 KIF26B KIR2DL4 KITLG KLF8 KLHDC1 LAMA2 LAMA4 LAMB1 LAMP5 LAT LAT2 LAX1 LBP LCAT LCNL1 LCP2 LDB2 LDHAL6A LDLRAD2 LDLRAD4 LENEP LEPR LHFPL3 LHFPL6 LHX6 LHX9 LIPI LIX1L LMO2 LOC400499 LOXHD1 LOXL2 LPAR4 LPAR6 LRCH2 LRCOL1 LRFN5 LRP1 LRRC15 LRRC17 LRRC19 LRRC58 LRRC66 LRRC70 LRRC8C LRRK2 LRRN3 LRRN4CL LRRTM2 LRTM3 LTBP2 LUM LXN LY96 LYG2 LZTS1 MADCAM1 MAP1A MAP3K20 MAPK10 MARCHF1 MARCKS MAST4 MATR3 MCC MDFI MEF2C MEGF10 MEI1 MEIS3 MEOX2 MFAP4 MGARP MGP MICU3 MINAR1 MLANA MLKL MMP11 MMP13 MMP16 MMP19 MMP2 MMRN1 MNDA MOV10L1 MOXD1 MPP4 MPZ MRAP MRC2 MRO MROH2B MROH9 MS4A1 MS4A14 MS4A2 MS4A4E MS4A7 MSANTD2 MSC MSH5 MSRB3 MSS51 MSX1 MTTP MUC6 MYCT1 MYH11 MYH13 MYOCD MYOZ3 MZB1 NAIP NALF1 NANOGP8 NAV3 NBPF20 NDNF NDP NDUFA7 NEDD4 NETO1 NEXN NFASC NFIA NHS NHSL2 NID1 NID2 NKAPL NKD1 NKD2 NKX3-2 NLGN3 NLRC3 NLRP1 NME8 NMUR2 NOSTRIN NOTCH4 NPAS3 NPHP3 NPIPA1 NPIPB12 NPIPB13 NPIPB4 NPIPB5 NPPA NPR3 NPTX1 NR5A2 NRGN NRK NRXN2 NT5E NTM NTNG2 NTRK2 NTSR1 NUDT10 NUGGC NUTM2D NUTM2G OAF OAS2 OCM OLFML1 OLFML2B OLFML3 OMD OMG OPCML OR10A2 OR2A42 OR2AT4 OR2V2 OR51E1 OR51E2 OR52N4 OR7C1 OXER1 P2RX1 P2RY13 P2RY14 P2RY8 P4HA3 PABPC5 PALD1 PALLD PAMR1 PAPPA2 PAPSS2 PAQR8 PARD6G PARP15 PATE4 PAX5 PCDH12 PCDH17 PCDH18 PCDHB4 PCED1B PCOLCE PCSK6 PCYT1B PDC PDCD1LG2 PDE10A PDE1B PDE1C PDE2A PDE5A PDE6C PDE8B PDGFD PDGFRA PDGFRB PDGFRL PDLIM3 PDZRN3 PEAR1 PECAM1 PEG3 PGAP1 PGM5 PHF21B PI15 PID1 PIK3R6 PKD1L3 PKD2 PKD2L2 PKDREJ PKNOX2 PLA1A PLA2G1B PLA2G5 PLA2R1 PLAGL1 PLD5 PLEKHH2 PLG PLGLB1 PLIN1 PLIN4 PLN PLPP1 PLPP4 PLPP7 PLPPR4 PLVAP PLXDC1 PLXNA4 PLXNC1 PMP22 PNMA5 POLR2J3 POMC POSTN POTEH POU2AF1 POU2F2 POU5F2 PPARG PPEF1 PPFIA2 PPM1K PPP1R12B PPP1R3E PRDM1 PRDM16 PRDM6 PRDM8 PRDM9 PRELP PRH1 PRICKLE2 PRKACB PRKG1 PRND PROX1 PROX2 PRPH PRPH2 PRR16 PRR4 PRRT1 PRRT2 PRRX1 PRSS35 PRSS37 PRSS48 PSD3 PSMA1 PTCH2 PTGDR PTGIR PTHLH PTPN5 PTPRB PTPRD PXDNL PYGO1 PZP QKI RAD51AP2 RAMP2 RAMP3 RANBP3L RAPGEF4 RAPGEF6 RASA3 RASA4 RASGRF2 RASGRP3 RASL11B RASSF2 RBM24 RBM27 RBMS3 RBP7 RCN3 RCSD1 RCVRN RDH16 RECK RFLNB RFTN2 RFX8 RGS13 RGS17 RGS18 RGS5 RHD RHOBTB3 RHOJ RHOXF1 RHOXF2 RNF113B RNF175 RNFT1 ROBO4 ROR2 RORA ROS1 RPL36A RPS10 RTL1 RTL9 RUNDC3B RUNX2 RWDD3 S100G S1PR1 SAMD14 SAMD9L SARNP SCARF1 SCARF2 SCG2 SCIN SCLY SCML1 SCN3A SCN4A SCN7A SCRG1 SCT SCUBE1 SCUBE2 SELE SELP SEMA6B SEPTIN4 SEPTIN5 SEPTIN6 SERPINB9 SERPIND1 SERPINE2 SERPINF1 SERTM2 SFMBT2 SFRP2 SFRP4 SGCA SGCB SGCD SGIP1 SGPP1 SH2D3C SH3BGRL SH3RF3 SHANK3 SHF SHISA2 SHISA6 SHISAL2A SHOC1 SIGLEC12 SIGLEC8 SIT1 SKOR1 SLAMF6 SLC13A4 SLC16A10 SLC16A14 SLC16A2 SLC16A4 SLC18A3 SLC1A2 SLC22A11 SLC23A1 SLC25A32 SLC30A4 SLC30A7 SLC35B4 SLC35D3 SLC35G5 SLC38A11 SLC38A6 SLC3A1 SLC43A1 SLC47A1 SLC4A4 SLC4A7 SLC5A9 SLC6A1 SLC6A16 SLC7A8 SLC9B2 SLCO2A1 SLCO5A1 SLFN11 SLFN12L SMAD9 SMOC2 SMTN SMTNL1 SNAI2 SNAP25 SNTB2 SNURF SOBP SOCS2 SOHLH2 SORBS2 SOX10 SOX7 SP140 SPARC SPARCL1 SPATA1 SPATA18 SPATA9 SPDYA SPDYE1 SPDYE2 SPDYE21 SPDYE2B SPDYE5 SPDYE6 SPIB SPICE1 SPIN2A SPN SPON2 SRL SRPX SRPX2 SSC5D SSTR2 ST3GAL3 ST6GALNAC3 ST6GALNAC6 ST8SIA1 STAB2 STAMBPL1 STAP1 STAR STARD13 STARD8 STARD9 STEAP2 STON1 STON1-GTF2A1L STRADA STRIP2 STXBP5L SUCNR1 SUGCT SULT1A3 SUMO4 SUPT4H1 SYCP2L SYCP3 SYN3 SYNE1 SYNE3 SYNPO2 SYNPO2L SYPL2 SYT15 SYT6 TAC3 TAC4 TACR1 TAF7L TAFA5 TAL1 TAS2R10 TAS2R20 TAS2R4 TAS2R50 TASL TBC1D32 TBC1D4 TBX1 TBX15 TBX2 TBXA2R TCEAL7 TCF21 TCF4 TDO2 TDRD1 TDRD6 TEK TEN1 TENM2 TESPA1 TEX12 TFPI TGFB1I1 TGFB3 THBS2 THSD1 THSD7A THSD7B THY1 TIE1 TIMP3 TIRAP TLR10 TLR4 TM4SF18 TMED7 TMEM119 TMEM132E TMEM150C TMEM156 TMEM158 TMEM200A TMEM200C TMEM204 TMEM215 TMEM229B TMEM233 TMEM252 TMEM26 TMEM273 TMOD2 TNFRSF13C TNFRSF17 TNFRSF4 TNFSF12 TNFSF13B TNFSF14 TNN TNRC6C TPH1 TPSAB1 TPSB2 TRABD2A TRABD2B TRANK1 TRARG1 TREH TRIM22 TRIM7 TRIM75 TRPA1 TRPC3 TRPC4 TRPC6 TSHR TSHZ2 TSHZ3 TSKS TSPAN11 TSPAN5 TSPAN8 TSPYL6 TSSK3 TTN TUBA3D TUBA3E TUBA8 TWIST1 TXK TXLNB UBAP1L UBE2L5 UBE2QL1 UBE2V1 UNC80 USHBP1 USP6 VASH1 VASH2 VCAN VIM VIP VIT VN1R1 VSNL1 VSTM4 VWF WDR86 WEE2 WFDC1 WIPF1 WIPF3 WNK3 WNT2 WNT2B WNT5A XAF1 XYLT1 YPEL4 ZBTB20 ZBTB32 ZC3H11A ZC3H12B ZC3H12D ZC3H6 ZCCHC24 ZCWPW2 ZEB1 ZEB2 ZFPM2 ZIM2 ZNF121 ZNF154 ZNF20 ZNF264 ZNF280C ZNF280D ZNF284 ZNF366 ZNF385D ZNF410 ZNF469 ZNF471 ZNF491 ZNF493 ZNF540 ZNF547 ZNF559-ZNF177 ZNF564 ZNF587 ZNF660 ZNF671 ZNF700 ZNF703 ZNF763 ZNF791 ZNF8 ZNF814 ZNF83

Column: MOL2-15-3578-s003.xlsx-Sheet1-Unnamed_1
Genes (1286): A1BG A2M AADAT AARSD1 ABCA10 ABCA6 ABCA9 ABCC9 ABCD2 ABCG2 ABLIM3 ABRA ACAN ACAP1 ACKR1 ACKR4 ACMSD ACSBG1 ACSBG2 ACSL6 ACSM1 ACSM5 ACTA2 ACTG2 ACVRL1 ADAD2 ADAM12 ADAM19 ADAM23 ADAMTS10 ADAMTS12 ADAMTS17 ADAMTS2 ADAMTS4 ADAMTS6 ADAMTSL1 ADAMTSL2 ADCY4 ADGRA2 ADGRF5 ADGRL4 ADH1A ADH1B ADRA2A ADRB3 AEBP1 AFAP1L1 AFF3 AGAP2 AGAP9 AGRP AGTR1 AIM2 AKAP7 AKAP9 ALDH1L2 ALPK2 AMHR2 AMPD1 AMPH ANGPT2 ANGPT4 ANGPTL3 ANKAR ANKHD1-EIF4EBP3 ANKRD12 ANKRD26 ANKRD34A ANKRD35 ANKRD36 ANKRD36C ANKRD44 ANO4 ANTXR1 ANTXR2 AOC3 APBB2 APCDD1 APCDD1L APELA APLNR APOBEC2 APOD APOL6 ARHGAP15 ARHGAP18 ARHGAP28 ARHGAP31 ARHGAP6 ARHGEF10 ARHGEF15 ARHGEF6 ARL13A ARL15 ARL9 ARSL ART4 ARX ASIP ASPA ASPN ATP1B2 ATP2A3 ATP2B3 ATP6V0D2 ATP8B4 ATRX AVPR1A AXL B3GAT2 B3GNT9 BAG2 BARX1 BATF3 BBS1 BCAN BCL11B BCL2 BCL6B BEGAIN BGLAP BGN BHLHE22 BICC1 BLK BMP6 BMP8A BMX BOC BOLL BORCS7 BORCS8-MEF2B BRD10 BRS3 BTBD18 C11orf16 C11orf96 C16orf89 C1QL4 C1QTNF1 C1QTNF3 C1QTNF4 C1QTNF6 C1QTNF7 C22orf15 C2CD4B C2orf66 C3orf70 C3orf80 C5orf46 C5orf58 C6 C6orf141 C6orf163 C7 CA3 CA5B CABP1 CACNA1C CACNA1G CACNA2D1 CACNB2 CACNB4 CADPS2 CAGE1 CALCRL CALD1 CALHM5 CAPN11 CAPN3 CARD8 CASD1 CATSPER2 CBLN4 CC2D2B CCDC102B CCDC116 CCDC160 CCDC18 CCDC180 CCDC194 CCDC196 CCDC200 CCDC39 CCDC7 CCL11 CCL14 CCL19 CCL2 CCL21 CCL8 CCM2L CCN4 CCND2 CCPG1 CCR2 CCR7 CD209 CD27 CD274 CD302 CD34 CD36 CD37 CD38 CD3G CD79A CD79B CD93 CDH11 CDH13 CDH5 CDHR1 CDHR5 CDK15 CDKL1 CDRT4 CDSN CDX1 CEP295NL CERKL CES1 CETP CHGB CHN1 CHRD CHRDL2 CHRFAM7A CHRM5 CHRNA6 CHSY3 CILP CILP2 CIROZ CKLF CLDN11 CLDN14 CLDN18 CLDN20 CLDN5 CLEC14A CLEC17A CLEC1A CLEC1B CLEC2B CLEC2D CLEC2L CLEC3B CLEC7A CLMP CLNK CLPS CMTM2 CNRIP1 CNTN1 CNTNAP2 COL10A1 COL11A1 COL13A1 COL14A1 COL15A1 COL16A1 COL1A1 COL1A2 COL21A1 COL24A1 COL3A1 COL4A1 COL5A1 COL5A2 COL5A3 COL6A1 COL6A2 COL6A3 COL6A6 COL8A1 COL8A2 COLEC11 COLEC12 COLQ COMP CORIN CORT COX4I2 COX7A1 COXFA4L2 CPA3 CPED1 CPNE5 CPNE8 CPO CPZ CREB3L1 CRIPTO CRISPLD2 CRMP1 CRYGN CTSK CXCL14 CXCR4 CYGB CYP46A1 CYSLTR2 DACT1 DACT3 DCHS1 DCLK3 DCN DDR2 DDX60L DET1 DGKI DHH DIO2 DIPK1A DIPK2B DISC1 DKK2 DLC1 DLK1 DLK2 DLL4 DLX5 DMP1 DNAH11 DNAJB7 DOCK10 DOK3 DOK6 DPF3 DPT DPY19L2 DPYSL4 DRP2 DSE DUXB DYNLT2 DYNLT5 EBF1 EBF2 EBF3 ECM1 ECM2 ECSCR EDDM13 EDIL3 EDNRA EDNRB EEF1E1 EFCAB10 EFCAB13 EFCC1 EGFLAM ELAVL4 ELMO1 ELN EMCN EMILIN1 EN1 ENG ENOX1 ENPEP ENPP1 ENPP6 ENTPD1 ENTPD3 EOGT EOMES EPB41L2 EPCIP EPHA3 EPHA5 EPO EPYC ERG ERICH3 ERICH6B ERMN ERVW-1 ESAM ESM1 ESR2 ETV1 EVI2A EVI2B EXOC3L1 EXOC3L2 EXPH5 F13A1 F2RL2 FABP4 FAIM2 FAM110D FAM124B FAM133A FAM13C FAM162B FAM180A FAM186A FAM241A FAM78A FAM86B2 FAM8A1 FAP FAT4 FBN1 FCGR2A FCN3 FCRL2 FCRL5 FCRLA FEZ1 FGF10 FGF2 FHL3 FHL5 FIBCD1 FIBIN FILIP1L FKBP14 FKBP7 FLI1 FLT1 FLT3LG FLT4 FMO1 FMO3 FN1 FNDC1 FNDC5 FOXC2 FOXF1 FOXF2 FOXL1 FOXL2 FOXL2NB FOXP1 FOXP3 FPGT-TNNI3K FRMD4A FRMD6 FRRS1L FYB1 FZD4 GABRD GAD1 GAL3ST4 GALNT16 GALNT5 GAPT GARIN1A GASK1B GATA4 GATM GBP4 GBP6 GBP7 GDF3 GDNF GET1 GGT5 GHRL GIMAP1 GIMAP4 GIMAP5 GIMAP6 GIMAP7 GIMAP8 GIPC3 GJA1 GLI1 GLI3 GLIPR1 GLIS3 GLMN GLRA2 GLRX GLT8D2 GNA14 GNB4 GNG11 GNG2 GNRHR GOLGA8M GOLGA8N GPR155 GPR171 GPR174 GPR18 GPR34 GPR4 GPR65 GPR68 GPR82 GPR85 GPR88 GPRASP1 GPRASP2 GPRIN3 GRAP GREB1L GREM1 GREM2 GRIK1 GRIP2 GRK5 GRM8 GSTM5 GUCY1A1 GXYLT2 GYPC HAAO HAPLN1 HAS2 HBA2 HBB HDAC8 HDC HECTD2 HECW2 HELLS HEPH HEYL HGF HHIP HIC1 HIGD1B HLF HLX HMCN1 HNMT HOPX HOXA11 HOXC8 HOXD10 HPGD HPGDS HRC HS3ST3B1 HSD11B1 HSPA12B HTRA1 HTRA3 HVCN1 HYCC1 ID3 IFFO1 IFI16 IFI44 IFI44L IGDCC4 IGFBP5 IGFBP7 IGFL2 IGIP IGLL5 IGSF21 IGSF6 IHO1 IKZF3 IL12RB2 IL16 IL17B IL17REL IL21R IL22RA2 IL33 IL3RA INHBA INKA1 INKA2 INPP5D INSR INSRR INSYN2A IPCEF1 IRAG1 IRAK3 IRF4 IRX2 ISL2 ISLR ISM1 ITGA1 ITGA10 ITGA11 ITGA4 ITGA8 ITIH3 ITIH4 ITM2A ITPR1 JAK2 JAKMIP1 JAM2 JAM3 JCAD JCHAIN JPH4 KANTR KCNA5 KCNC3 KCNE4 KCNIP2 KCNJ2 KCNJ8 KCNMB1 KCNRG KIAA1210 KIAA1586 KIAA1755 KIF19 KIF26B KIR2DL4 KITLG KLF8 KLHDC1 LAMA2 LAMA4 LAMB1 LAMP5 LAT LAT2 LAX1 LBP LCAT LCNL1 LCP2 LDB2 LDHAL6A LDLRAD2 LDLRAD4 LENEP LEPR LHFPL3 LHFPL6 LHX6 LHX9 LIPI LIX1L LMO2 LOXHD1 LOXL2 LPAR4 LPAR6 LRCH2 LRCOL1 LRFN5 LRP1 LRRC15 LRRC17 LRRC19 LRRC58 LRRC66 LRRC70 LRRC8C LRRK2 LRRN3 LRRN4CL LRRTM2 LRTM3 LTBP2 LUM LXN LY96 LYG2 LZTS1 MADCAM1 MAP1A MAP3K20 MAPK10 MARCHF1 MARCKS MAST4 MATR3 MCC MDFI MEF2C MEGF10 MEI1 MEIS3 MEOX2 MFAP4 MGARP MGP MICU3 MINAR1 MLANA MLKL MMP11 MMP13 MMP16 MMP19 MMP2 MMRN1 MNDA MOV10L1 MOXD1 MPP4 MPZ MRAP MRC2 MRO MROH2B MROH9 MS4A1 MS4A14 MS4A2 MS4A4E MS4A7 MSANTD2 MSC MSH5 MSRB3 MSS51 MSX1 MTTP MUC6 MYCT1 MYH11 MYH13 MYO18A MYOCD MYOZ3 MZB1 NAIP NALF1 NANOGP8 NAV3 NBPF20 NDNF NDP NDUFA7 NEDD4 NETO1 NEXN NFASC NFIA NHS NHSL2 NID1 NID2 NKAPL NKD1 NKD2 NKX3-2 NLGN3 NLRC3 NLRP1 NME8 NMUR2 NOSTRIN NOTCH4 NPAS3 NPHP3 NPIPA1 NPIPB12 NPIPB13 NPIPB3 NPIPB4 NPIPB5 NPPA NPR3 NPTX1 NR5A2 NRGN NRK NRXN2 NT5E NTM NTNG2 NTRK2 NTSR1 NUDT10 NUGGC NUTM2D NUTM2G OAF OAS2 OCM OLFML1 OLFML2B OLFML3 OMD OMG OPCML OR10A2 OR2A42 OR2AT4 OR2V2 OR51E1 OR51E2 OR52N4 OR7C1 OXER1 P2RX1 P2RY13 P2RY14 P2RY8 P4HA3 PABPC5 PALD1 PALLD PAMR1 PAPPA2 PAPSS2 PAQR8 PARD6G PARP15 PATE4 PAX5 PCDH12 PCDH17 PCDH18 PCDHB4 PCED1B PCOLCE PCSK6 PCYT1B PDC PDCD1LG2 PDE10A PDE1B PDE1C PDE2A PDE5A PDE6C PDE8B PDGFD PDGFRA PDGFRB PDGFRL PDLIM3 PDZRN3 PEAR1 PECAM1 PEG3 PGAP1 PGM5 PHF21B PI15 PID1 PIK3R6 PKD1L3 PKD2 PKD2L2 PKDREJ PKNOX2 PLA1A PLA2G1B PLA2G5 PLA2R1 PLAGL1 PLD5 PLEKHH2 PLG PLGLB1 PLIN1 PLIN4 PLN PLPP1 PLPP4 PLPP7 PLPPR4 PLVAP PLXDC1 PLXNA4 PLXNC1 PMP22 PNMA5 POLR2J3 POMC POSTN POTEH POU2AF1 POU2F2 POU5F2 PPARG PPEF1 PPFIA2 PPM1K PPP1R12B PPP1R3E PRDM1 PRDM16 PRDM6 PRDM8 PRDM9 PRELP PRH1 PRICKLE2 PRKACB PRKG1 PRND PROX1 PROX2 PRPH PRPH2 PRR16 PRR4 PRRT1 PRRT2 PRRX1 PRSS35 PRSS37 PRSS48 PSD3 PSMA1 PTCH2 PTGDR PTGIR PTHLH PTPN5 PTPRB PTPRD PXDNL PYGO1 PZP QKI RAD51AP2 RAMP2 RAMP3 RANBP3L RAPGEF4 RAPGEF6 RASA3 RASA4 RASGRF2 RASGRP3 RASL11B RASSF2 RBM24 RBM27 RBMS3 RBP7 RCN3 RCSD1 RCVRN RDH16 RECK RFLNB RFTN2 RFX8 RGS13 RGS17 RGS18 RGS5 RHD RHOBTB3 RHOJ RHOXF1 RHOXF2 RNF113B RNF175 RNFT1 ROBO4 ROR2 RORA ROS1 RPL36A RPS10 RTL1 RTL9 RUNDC3B RUNX2 RWDD3 S100G S1PR1 SAMD14 SAMD9L SARNP SCARF1 SCARF2 SCG2 SCIN SCLY SCML1 SCN3A SCN4A SCN7A SCRG1 SCT SCUBE1 SCUBE2 SELE SELP SEMA6B SEPTIN4 SEPTIN5 SEPTIN6 SERPINB9 SERPIND1 SERPINE2 SERPINF1 SERTM2 SFMBT2 SFRP2 SFRP4 SGCA SGCB SGCD SGIP1 SGPP1 SH2D3C SH3BGRL SH3RF3 SHANK3 SHF SHISA2 SHISA6 SHISAL2A SHOC1 SIGLEC12 SIGLEC8 SIT1 SKOR1 SLAMF6 SLC13A4 SLC16A10 SLC16A14 SLC16A2 SLC16A4 SLC18A3 SLC1A2 SLC22A11 SLC23A1 SLC25A32 SLC30A4 SLC30A7 SLC35B4 SLC35D3 SLC35G5 SLC38A11 SLC38A6 SLC3A1 SLC43A1 SLC47A1 SLC4A4 SLC4A7 SLC5A9 SLC6A1 SLC6A16 SLC7A8 SLC9B2 SLCO2A1 SLCO5A1 SLFN11 SLFN12L SMAD9 SMOC2 SMTN SMTNL1 SNAI2 SNAP25 SNTB2 SNURF SOBP SOCS2 SOD2 SOHLH2 SORBS2 SOX10 SOX7 SP140 SPARC SPARCL1 SPATA1 SPATA18 SPATA9 SPDYA SPDYE1 SPDYE2 SPDYE21 SPDYE2B SPDYE5 SPDYE6 SPIB SPICE1 SPIN2A SPN SPON2 SRL SRPX SRPX2 SSC5D SSTR2 ST3GAL3 ST6GALNAC3 ST6GALNAC6 ST8SIA1 STAB2 STAMBPL1 STAP1 STAR STARD13 STARD8 STARD9 STEAP2 STON1 STON1-GTF2A1L STRADA STRIP2 STXBP5L SUCNR1 SUGCT SULT1A3 SUMO4 SUPT4H1 SYCP2L SYCP3 SYN3 SYNE1 SYNE3 SYNPO2 SYNPO2L SYPL2 SYT15 SYT6 TAC3 TAC4 TACR1 TAF7L TAFA5 TAL1 TAS2R10 TAS2R14 TAS2R20 TAS2R4 TAS2R50 TASL TBC1D32 TBC1D4 TBX1 TBX15 TBX2 TBXA2R TCEAL7 TCF21 TCF4 TDO2 TDRD1 TDRD6 TEK TEN1 TENM2 TESPA1 TEX12 TFPI TGFB1I1 TGFB3 THBS2 THSD1 THSD7A THSD7B THY1 TIE1 TIMP3 TIRAP TLR10 TLR4 TM4SF18 TMED7 TMEM119 TMEM132E TMEM150C TMEM156 TMEM158 TMEM200A TMEM200C TMEM204 TMEM215 TMEM229B TMEM233 TMEM252 TMEM26 TMEM273 TMOD2 TNFRSF13C TNFRSF17 TNFRSF4 TNFSF12 TNFSF13B TNFSF14 TNN TNRC6C TPH1 TPSAB1 TPSB2 TRABD2A TRABD2B TRANK1 TRARG1 TREH TRIM22 TRIM7 TRIM75 TRPA1 TRPC3 TRPC4 TRPC6 TSHR TSHZ2 TSHZ3 TSKS TSPAN11 TSPAN5 TSPAN8 TSPYL6 TSSK3 TTN TUBA3D TUBA3E TUBA8 TWIST1 TXK TXLNB UBAP1L UBE2L5 UBE2QL1 UBE2V1 UNC80 USHBP1 USP6 VASH1 VASH2 VCAN VIM VIP VIT VN1R1 VSNL1 VSTM4 VWF WDR86 WEE2 WFDC1 WIPF1 WIPF3 WNK3 WNT2 WNT2B WNT5A XAF1 XYLT1 YPEL4 ZBTB20 ZBTB32 ZC3H11A ZC3H12B ZC3H12D ZC3H6 ZCCHC24 ZCWPW2 ZEB1 ZEB2 ZFPM2 ZIM2 ZNF117 ZNF121 ZNF154 ZNF20 ZNF264 ZNF280C ZNF280D ZNF284 ZNF366 ZNF385D ZNF410 ZNF469 ZNF471 ZNF491 ZNF493 ZNF540 ZNF547 ZNF559-ZNF177 ZNF564 ZNF587 ZNF660 ZNF671 ZNF700 ZNF703 ZNF763 ZNF791 ZNF8 ZNF814 ZNF83

Column: MOL2-15-3578-s005.xlsx-Sheet1-Supplementary_Table_2_Up-regulated_genes_in_ascites-derived_spheroids_compared_with_tumor_tissue
Caption: with all three tumor groups were further evaluated and are displayed in the Tables **S2**  Table S2. Up‐regulated genes in ascites‐derived spheroids compared with tumor tissue  Click here for additional data file
Genes (341): ABLIM2 ABRACL ACTRT3 ADGRF4 ADRA1A AGR3 AIF1L ANGPTL4 ANKRD2 ANKRD37 ANO8 ANXA1 ANXA11 ANXA2 ANXA8 ANXA8L1 APH1A APOA1 ARC ARHGAP23 ARL2BP ARPP21 ATF3 ATG101 ATG9B ATP5F1E ATP5MC3 ATP5ME ATP5PB ATP6V0B ATP6V1C2 AVPI1 B3GALT4 B4GALT5 BAIAP2 BARX2 BCAS1 BICDL1 BIK BLOC1S4 BLVRB C19orf33 C1orf105 CACFD1 CACNG4 CAPG CAPN1 CCDC51 CCDC9B CCNP CCSER1 CD163 CD24 CD9 CDKN2AIP CGN CHCHD2 CHST4 CISD3 CKB CLDN23 CLDN3 CLDN4 CLDN7 CLIC5 COMTD1 COX14 COX17 COX6A1 COX6C COX7A2 COX7C COX8A CRACDL CRB3 CSRNP1 CST6 CTSE CYC1 CYP26B1 CYP51A1 DCTPP1 DCUN1D5 DDIT3 DHRS9 DNAJA4 DNAJB1 DOHH DOK7 DPYS DSG3 DUSP1 DUSP5 EDAR EIF3CL EIF5AL1 ELF3 ELMO3 EMC6 EMP1 ENDOG EPHA2 EPS8L2 FA2H FADD FCN1 FGF11 FGFBP1 FKBP4 FLG FOS FOXH1 FRMD8 GADD45B GALE GAST GCNT3 GDF15 GJB3 GJB4 GPR37 GPR87 GPRC5A GRHL1 GSN H2AJ H3-3B H3-5 HCAR2 HDDC3 HSPA1A HSPA1B HSPA2 HSPA5 HSPA6 HSPB8 HSPH1 ID1 IDH2 IER2 IER5 IFITM10 IMP3 IPPK IQCJ-SCHIP1 ITGA3 ITPKC JUN KCNK1 KIF13B KIFC2 KLF4 KLF6 KRT10 KRT13 KRT16 KRT17 KRT19 KRT7 KRT8 KRT80 LAMA5 LAMTOR4 LCN2 LIF LIPK LIPN LMNA LOC122526780 LOXL4 LRP1B LSM4 MAB21L4 MACROD2 MAFK MALL MARCO MFSD6L MGAT2 MISP MRPL14 MRPL27 MRPL33 MRPL51 MRPS12 MRPS18C MRPS28 MRPS7 MT1E MT1M MT1X MT3 MUC21 MUC4 MYRF NACA2 NANOS1 NDUFA1 NDUFB2 NDUFB3 NDUFB9 NEU1 NFKBIZ NICOL1 NLRP7 NMU NR1D1 NTMT1 NUDT1 OCLN OGDHL OTUD1 OVOL1 PADI1 PCBP1 PCDH1 PDF PDZD7 PFKP PGAM1 PGAM4 PHB1 PHLDA2 PKP3 PLEKHA7 PLK2 PMAIP1 PMVK PPL PPP1R15A PPP1R16B PPP1R3G PRG4 PROKR2 PRR13 PSMA5 PTGES PTPRH RAB20 RAB43 RAB5IF RBKS RHOF RIPK4 RND3 ROMO1 RPL22L1 RPL30 RPS21 RPS27A RPS29 RRAD RTN4IP1 S100A10 S100A2 S100A6 SDC1 SDC4 SDCBP2 SELENOK SEM1 SEPHS2 SERTAD1 SFTPD SH2D4A SH3TC1 SINHCAF SLC16A3 SLC25A25 SLC25A5 SLC2A1 SLC39A1 SLC39A11 SLC3A2 SLC40A1 SLC48A1 SMIM26 SNX11 SNX8 SOWAHB SPINT2 SPOCK2 SPR SPSB3 SRI SRMS SRSF9 SRXN1 SURF1 SYT4 TACSTD2 TGM1 TGM5 TIMD4 TINAGL1 TMC6 TMEFF1 TMEM141 TMEM151A TMEM160 TMEM186 TMEM208 TMEM238 TMEM256 TMEM45B TNFRSF11B TNFSF9 TOMM7 TP53I3 TPPP TRAF4 TREM1 TRIAP1 TRIB1 TRIM16 TSPAN31 TTC9 TUBA1B TUBA1C TUBB3 TUFT1 UBC UBL5 ULBP2 UPK1B UPK2 UPP1 UQCC4 UQCRHL UQCRQ VAMP8 WNT9A YRDC ZBED2 ZC3H12A ZDHHC11B ZFAND2A ZFPL1 ZGPAT ZNF165 ZNF185

Column: MOL2-15-3578-s005.xlsx-Sheet1-Unnamed_1
Genes (341): ABLIM2 ABRACL ACTRT3 ADGRF4 ADRA1A AGR3 AIF1L ANGPTL4 ANKRD2 ANKRD37 ANO8 ANXA1 ANXA11 ANXA2 ANXA8 ANXA8L1 APH1A APOA1 ARC ARHGAP23 ARL2BP ARPP21 ATF3 ATG101 ATG9B ATP5F1E ATP5MC3 ATP5ME ATP5PB ATP6V0B ATP6V1C2 AVPI1 B3GALT4 B4GALT5 BAIAP2 BARX2 BCAS1 BICDL1 BIK BLOC1S4 BLVRB C19orf33 C1orf105 CACFD1 CACNG4 CAPG CAPN1 CCDC51 CCDC9B CCNP CCSER1 CD163 CD24 CD9 CDKN2AIP CGN CHCHD2 CHST4 CISD3 CKB CLDN23 CLDN3 CLDN4 CLDN7 CLIC5 COMTD1 COX14 COX17 COX6A1 COX6C COX7A2 COX7C COX8A CRACDL CRB3 CSRNP1 CST6 CTSE CYC1 CYP26B1 CYP51A1 DCTPP1 DCUN1D5 DDIT3 DHRS9 DNAJA4 DNAJB1 DOHH DOK7 DPYS DSG3 DUSP1 DUSP5 EDAR EIF3CL EIF5AL1 ELF3 ELMO3 EMC6 EMP1 ENDOG EPHA2 EPS8L2 FA2H FADD FCN1 FGF11 FGFBP1 FKBP4 FLG FOS FOXH1 FRMD8 GADD45B GALE GAST GCNT3 GDF15 GJB3 GJB4 GPR37 GPR87 GPRC5A GRHL1 GSN H2AJ H3-3B H3-5 HCAR2 HDDC3 HSPA1A HSPA1B HSPA2 HSPA5 HSPA6 HSPB8 HSPH1 ID1 IDH2 IER2 IER5 IFITM10 IMP3 IPPK IQCJ-SCHIP1 ITGA3 ITPKC JUN KCNK1 KIF13B KIFC2 KLF4 KLF6 KRT10 KRT13 KRT16 KRT17 KRT19 KRT7 KRT8 KRT80 LAMA5 LAMTOR4 LCN2 LIF LIPK LIPN LMNA LOXL4 LRP1B LSM4 MAB21L4 MACROD2 MAFK MALL MARCO MFSD6L MGAT2 MISP MRPL14 MRPL27 MRPL33 MRPL51 MRPS12 MRPS18C MRPS28 MRPS7 MT-ATP8 MT1E MT1M MT1X MT3 MUC21 MUC4 MYRF NACA2 NANOS1 NDUFA1 NDUFB2 NDUFB3 NDUFB9 NEU1 NFKBIZ NICOL1 NLRP7 NMU NR1D1 NTMT1 NUDT1 OCLN OGDHL OTUD1 OVOL1 PADI1 PCBP1 PCDH1 PDF PDZD7 PFKP PGAM1 PGAM4 PHB1 PHLDA2 PKP3 PLEKHA7 PLK2 PMAIP1 PMVK PPL PPP1R15A PPP1R16B PPP1R3G PRG4 PROKR2 PRR13 PSMA5 PTGES PTPRH RAB20 RAB43 RAB5IF RBKS RHOF RIPK4 RND3 ROMO1 RPL22L1 RPL30 RPS21 RPS27A RPS29 RRAD RTN4IP1 S100A10 S100A2 S100A6 SDC1 SDC4 SDCBP2 SELENOK SEM1 SEPHS2 SERTAD1 SFTPD SH2D4A SH3TC1 SINHCAF SLC16A3 SLC25A25 SLC25A5 SLC2A1 SLC39A1 SLC39A11 SLC3A2 SLC40A1 SLC48A1 SMIM26 SNX11 SNX8 SOWAHB SPINT2 SPOCK2 SPR SPSB3 SRI SRMS SRSF9 SRXN1 SURF1 SYT4 TACSTD2 TGM1 TGM5 TIMD4 TINAGL1 TMC6 TMEFF1 TMEM141 TMEM151A TMEM160 TMEM186 TMEM208 TMEM238 TMEM256 TMEM45B TNFRSF11B TNFSF9 TOMM7 TP53I3 TPPP TRAF4 TREM1 TRIAP1 TRIB1 TRIM16 TSPAN31 TTC9 TUBA1B TUBA1C TUBB3 TUFT1 UBC UBL5 ULBP2 UPK1B UPK2 UPP1 UQCC4 UQCRHL UQCRQ VAMP8 WNT9A YRDC ZBED2 ZC3H12A ZDHHC11B ZFAND2A ZFPL1 ZGPAT ZNF165 ZNF185
